Paper: PMC5441426
Gene lists read by software from the paper's tables and supplementary files (Rummagene). Names were converted to human gene symbols, whatever the organism studied; row order is not kept.

Column: MGG3-5-280-s004.docx-0-Gene_Symbol
Caption: Genetic Testing Registry and Online Mendelian Inheritance in Man (see interrogated genes in Table **S1**)  Table S1. Detailed information about the genes analyzed for each phenotype within the cohort  Click here for additional data file
Genes (59): ABCB7, ABHD12, AFG3L2, ANG, ANO10, APTX, ARHGEF28, ATM, C9orf72, CACNA1A, CACNB4, CCDC88C, CDH13, CHMP2B, COQ8A, DNMT1, EEF2, ELOVL4, FGF14, FUS, FXN, GRN, HNRNPA1, HNRNPA2B1, IFRD1, ITPR1, KCNA1, KCNC3, MAPT, MRE11, MTPAP, MTTP, OPTN, PDYN, PFN1, PIK3R5, POLG, PRKCG, PSEN1, PSEN2, SACS, SETX, SIL1, SLC1A3, SOD1, SPTBN2, SQSTM1, SYNE1, SYT14, TARDBP, TDP1, TGM6, TREM2, TTBK2, TTPA, UBQLN2, VAPB, VCP, ZNF592
